Paper: PMC8332592
Gene lists read by software from the paper's tables and supplementary files (Rummagene). Names were converted to human gene symbols, whatever the organism studied; row order is not kept.

Column: 10974_2020_Article_9591.nxml--Gene
Caption: in myofilament function, i.e. altered crossbridge mechanics, cycling kinetics, and energetics (Belus et al. **2**)  Proteins involved in T-tubule regulationJPH2BIN-1CAV3NEXNTCAPOBSCNTTNDYSFSPEGCSRP3DMDSYPL2MTM1TRDN
Genes (13): CAV3, CSRP3, DMD, DYSF, JPH2, MTM1, NEXN, OBSCN, SPEG, SYPL2, TCAP, TRDN, TTN
